Paper: PMC9894241 (part 4 of 4)
Gene lists read by software from the paper's tables and supplementary files (Rummagene). Names were converted to human gene symbols, whatever the organism studied; row order is not kept.

Column: pnas.2211429119.sd05.xlsx-G8_REST-Dataset_S6_Differentially_expressed_genes_in_G1-G8
Caption: Dataset S05 (XLSX)  Click here for additional data file
Genes (450): ABCB1, ACOT4, ACP6, ADAMDEC1, ADAMTS3, ADCY2, ADGRB1, ADGRE1, ADGRG1, ADGRG5, ADGRG6, ADRB1, AGTPBP1, AGXT, AHSP, AIF1L, ALAS2, ALDH1A1, ALOX15, ANGPT1, ANK3, ANKEF1, ANKRD18B, ANO7, APBA1, APLN, APP, AR, ARHGAP22, ARHGEF5, ARPP21, ASAP2, ASS1, ATP10A, AZU1, BAHCC1, BEND6, BEX3, BHLHE41, BIK, BMP10, BMP3, BMPR1B, C12orf42, C1orf141, C1orf21, C3orf80, CA4, CACHD1, CACNA1H, CACNA2D2, CACNG4, CALCRL, CAMP, CAV1, CAVIN2, CCDC175, CCDC3, CCDC50, CCDC74A, CCDC8, CCL1, CCL23, CCN3, CCNA1, CCSER1, CD109, CD177, CD1C, CD1E, CD320, CD34, CD3D, CD48, CD9, CDC42EP4, CDH4, CDK18, CEBPD, CERS4, CFAP263, CHIC1, CIBAR1, CLNK, CLU, CNNM1, CNTN1, COL4A5, COL4A6, COL5A1, COL6A5, CPNE8, CPVL, CR1, CRACD, CT45A1, CT45A10, CT45A3, CT45A5, CTSE, CTSG, CYP7B1, CYSLTR2, CYYR1, DACH1, DAPL1, DDIT4L, DDX3Y, DHRS3, DLK1, DMXL2, DNMT3B, DOCK1, DPF3, DPYSL3, DSC2, DSG2, DYTN, EHD2, EIF1AY, ENPP2, EPB41L2, EPB42, EPGN, EREG, F3, FAM124A, FAM171A1, FAM81B, FER1L6, FGD5, FGF13, FGFR1, FLT4, FOXC1, FUT6, FZD3, GABRE, GBP1, GCSAML, GGTA1, GLI2, GLIS3, GLT1D1, GNG2, GOLGA8B, GOLGA8M, GP6, GPAT3, GPR12, GPR21, GRAP2, GTSF1, GUCY1A1, GYPC, HBA1, HBA2, HBB, HDC, HEMGN, HGF, HHIP, HIP1, HLF, HNMT, HOMER2, HOXA1, HOXA10, HOXA11, HOXA13, HOXA2, HOXA3, HOXA4, HOXA5, HOXA6, HOXA7, HOXA9, HOXB2, HOXB3, HOXB4, HOXB5, HOXB6, HOXB7, HOXB8, HOXB9, HP, HPGD, HPGDS, HTR1F, HTR7, ICA1, IFI27, IFITM1, IGFBP2, IGSF10, IKZF2, IL12A, IL2RA, IL40, IPCEF1, IRX1, IRX3, IRX5, ITGA2B, ITGB3, ITGB4, ITM2A, ITM2C, JAG1, JHY, JPH4, KCNK5, KCNMB4, KCTD15, KDM5D, KIF16B, KIF21A, KIRREL1, KIRREL3, KRT1, KRT17, KRT18, KRT8, LAMC1, LAPTM4B, LCT, LDLRAD2, LGALS3BP, LMX1B, LPAR6, LPO, LRG1, LRP6, LRRC49, LRRC63, LTBP1, LTF, LY9, MACC1, MACROD2, MACROH2A2, MAMDC2, MAN1A1, MAP1A, MAP7, MARCKSL1, MARVELD2, MATN4, MDGA1, MEIS1, MEST, MFAP4, MLLT3, MMP19, MMP2, MMP9, MMRN1, MPO, MPP7, MPV17L, MREG, MS4A2, MS4A3, MSI2, MTARC2, MYCN, MYEF2, MYO18B, MYOF, NBL1, NCAM1, NCR2, NDFIP1, NEU4, NKX2-3, NMT2, NPAS1, NPTX1, NR1I2, NR6A1, NRG4, NRP1, NT5E, NYNRIN, OBSL1, OCLN, OLFML2A, OTULINL, PALM, PALM2AKAP2, PAQR9, PARD3, PAWR, PBX3, PCCA, PCDH9, PDE7B, PDGFD, PF4, PFKFB2, PHACTR3, PHKA1, PHLDA1, PIEZO2, PIMREG, PKLR, PLA2G4A, PLCG1, PLEKHA6, PLEKHG3, PLIN2, PLPPR3, PLS1, PMP22, PNMT, POGLUT2, POU4F1, PPARGC1A, PPBP, PPFIBP1, PPP1R14A, PRDM16, PRICKLE1, PRKAR2B, PRR16, PRRT4, PTP4A3, PXDN, PYHIN1, RAB27B, RAB3IL1, RAB43, RAMP1, RASAL2, RASGRP3, RASSF6, RASSF8, RBFOX3, REEP5, REN, RETREG1, RHBDF1, RHPN1, RNF217, ROBO1, RUSC2, RXFP1, S100P, SACK1A, SAGE1, SCARA3, SCD5, SCHIP1, SCUBE1, SDK2, SDSL, SEL1L3, SELENOP, SELP, SERTM2, SESN3, SEZ6L, SFXN3, SGMS2, SGPP1, SH2D1A, SH3BP4, SH3TC2, SHANK1, SHD, SHISAL2A, SHROOM4, SIPA1L2, SKIDA1, SLAIN1, SLC14A1, SLC2A5, SLC4A1, SLC52A3, SLC8A3, SLCO5A1, SLITRK4, SMAGP, SMPDL3B, SNRPN, SOCS2, SORT1, SPARC, SPATA6, SPATS2L, SPINK2, SPNS3, SPTBN2, ST18, ST8SIA6, STAB1, STOML3, SULT1C4, SV2B, SYCP2L, SYTL4, TARM1, TCEAL9, THSD7A, TM4SF1, TMEM121B, TMEM144, TMEM163, TMEM38A, TMEM65, TMIGD2, TMT1B, TMTC2, TNFRSF14, TNFRSF4, TNS3, TOM1L1, TP63, TPSAB1, TPSD1, TRAT1, TRH, TRIB2, TRIM15, TSLP, TSPAN7, TTC24, UGGT2, UGT2B11, UGT3A2, ULBP3, UMODL1, UNC80, UTY, VEGFA, VNN1, VSTM1, VSTM4, VWF, WIPF3, WNT7B, WT1, ZAP70, ZC3H12C, ZNF334, ZNF595, ZNF608, ZNF626, ZNF704, ZNF721
